Paper: PMC12403584 (part 1 of 9)
Gene lists read by software from the paper's tables and supplementary files (Rummagene). Names were converted to human gene symbols, whatever the organism studied; row order is not kept.

Column: 12915_2025_2390_MOESM5_ESM.xlsx-Sheet1-Supplementary_Table_S3a_Source_data_of_top_10_marker_genes_for_each_cell_type_in_Supplementary_Fig_S1d
Genes (73): STK17A, DAB2, CTSS, GNG11, GPR183, ACKR1, PERP, SAMSN1, SMC4, COL1A2, CCDC80, PECAM1, DCN, RGS5, MBP, CRYAB, ADAMTS4, FABP5, RGS16, TOP2A, SELE, SCN7A, RGS1, CST3, HMGB2, MRC1, PMP22, S100A2, CENPE, TPX2, APOA1, MAL, S100B, SRGN, CENPF, DSP, MPZ, ERG, STK17B, SPP1, MFAP5, COL17A1, KRT5, MMRN2, F3, TAGLN, OGN, SNCA, PTPRC, VWF, CYYR1, LAPTM5, LUM, COL14A1, MYH11, RASD1, POSTN, TACSTD2, TUBB, FOLR1, GIMAP1, EGFL8, COL1A1, LYVE1, CCL2, KRT15, COL3A1, ACTA2, LCP1, DUT, CD53, TPM2, STMN1

Column: 12915_2025_2390_MOESM9_ESM.xlsx-Sheet1-Supplementary_Table_S4_Source_data_of_the_differentially_expressed_genes_in_multiple_compared_groups_in_Supplementary_Fig_S5b
Genes (1911): CTSS, CAVIN2, ELOB, HNMT, XBP1, TANC1, PSME1, GXYLT2, MYC, COL3A1, RHOBTB1, MRPL30, SGTA, HINT1, EIF1AY, TOP2B, KIT, ENSA, FAM91A1, PSMB9, MADCAM1, STT3A, MYL6, ARF4, PABPC1, SLC25A4, RGS5, TMEM156, RNF181, TRIO, IP6K2, SMYD4, DNAJB11, CILP, NOP53, CHST7, DNAJB9, COL25A1, RPS24, KBTBD11, RBM25, CAMK2N1, KIAA1217, MMRN2, DCUN1D3, TGFB3, SNW1, MIF, EID1, DKK2, PSMD8, RFC2, SLTM, TUBB2B, PRELID1, ILF3, ATP5F1C, SLIRP, CNN2, HSPA4, RASGEF1B, EZR, S100A12, RPS26, FOSB, KANK1, LYSMD2, LAX1, FCN2, QKI, RPL17, CNIH1, RPS12, RPL26L1, VASN, TMEM243, SGSM1, TMEM59, LRP1B, SRSF11, MFAP1, APCDD1, HEBP2, PMP22, RPA3, OSMR, NDUFV3, EIF3A, MGAT4A, TRAPPC2, NHERF2, RPL36A, TXNDC17, NOP10, ATOX1, C1S, FKBP4, RPLP0, RPL7, ARL5B, RPS8, TIMP2, DDAH2, RPL36, SERF2, PCK1, MASP1, NUPR1, TRPV2, QDPR, RPS28, WSB1, TENM2, BCL11A, RPS4X, APBB2, PLAC1, KANK2, ATN1, USHBP1, LOX, CITED2, RFESD, PLSCR1, TENT5A, PTP4A2, SDF4, SLITRK6, HMGN5, SNRPD2, PRRX1, BEND5, MRPL52, GPX4, DTNB, GALK1, TNS3, SNED1, EML4, SRRM2, RORA, FAM13C, PHF5A, SRSF6, SPTSSA, ATP5PF, IFRD1, RACK1, SQOR, PAK3, TSPAN11, CCPG1, TAX1BP1, NEGR1, CDKN1A, SSR3, GUCY1A2, GPHN, RASSF4, ARHGAP30, MTCL1, PPIB, MFAP2, KIAA0930, METAP2, MAFF, SORBS1, WIPF3, RPL19, CLIC2, BARX2, SQLE, KIF5B, LAPTM5, CRISPLD2, RAMP2, ITGBL1, CD36, MAL, ITGA1, MAP1B, IKBIP, CCDC134, HRH1, LGR4, PTH1R, GNG2, PCOLCE, CCDC80, TEK, RPS14, FDFT1, XYLT1, HAS1, VAT1, TCF3, PRNP, MSMO1, RARRES2, OLFM1, SFN, MOB3B, ATP5F1E, SLMAP, CTSH, TBX18, HES1, OTULINL, NR4A3, IGFBP7, TAPBP, PPP1R10, NDC80, FLRT3, PDE4D, SCARB2, MEX3A, VDAC1, GGH, RNH1, PNRC1, IST1, CD83, HERC1, CALU, EFEMP2, RPL18, TRAM1, BIRC3, CNN3, RNASEH2C, CGREF1, ANGPTL4, PUF60, RBX1, BLVRB, OSBPL9, ESD, PFKFB3, SNRPD3, PLXDC1, NEO1, CASQ2, FBXO24, FRMD4B, NDUFB10, FKBP10, NDUFB4, FTL, ATP5PO, SSR4, TSPAN6, SEMA6D, HMGA1, RARRES1, YBX3, PI15, LUM, CENPF, NTAQ1, FCER1G, DPYSL3, RBM34, TRMT112, PGAM1, COL1A1, RDH10, SPCS3, IFNAR2, TMEM47, FABP5, RPL10A, FN1, LAMA3, SRGN, SMARCB1, MRPS6, H3-3A, NUTF2, SNRK, ADAMTS1, ITIH5, CD164, SOCS2, ATP5IF1, GLRX3, RBPJ, LSM7, IARS1, PEBP1, SEMA6A, RPL9, ACKR3, CDK2, C4A, IL6ST, STAC, FILIP1L, COX6A1, S100A13, GNG11, FRA10AC1, EIF3I, REEP5, ACTB, APLP2, TRA2B, CBX5, CS, APLN, IGSF10, RALY, TMEM100, HMGB1, VEGFA, EMID1, COL26A1, FBXL13, TUBB, FGL2, GALNT10, NPEPL1, RPL12, RPS2, MAN2A2, SPAG16, ITGA4, PTX3, TLR5, TAGLN2, FREM1, NDUFS5, FBLN2, FKBP7, DCLK1, EBF2, TWIST2, ANO1, ADAMTS12, PKP1, ARPC4, ZFYVE16, MEGF9, FKBP11, PPDPF, VAMP3, ELN, KLF10, GPR137C, IRF2BP2, PITX2, CXCL14, CHMP2A, AHSA1, HNRNPA1, CLU, NDRG3, CLIC1, CEBPD, HTRA1, RPS27L, SMIM19, TUBB4B, KLHDC10, ALOX5AP, SNX7, APOE, ABHD5, RPL37, SSC5D, SLC25A3, YPEL3, TXNRD1, PLXNA4, SLC5A3, GALNT1, EIF5B, VIM, RNF10, F2RL2, STK17B, CKS2, TCEAL4, VCAM1, MAP3K5, SMARCA4, IRF2BPL, ADGRE5, SBK1, EWSR1, NTRK2, CXCR4, PSMB5, RAP2A, CIRBP, ANKFN1, EMILIN2, TF, ZMAT2, SLAIN1, CENPP, REV3L, LNPK, CENPO, ENY2, NACA, COL17A1, RAI14, NPL, NNAT, TRIM44, SEMA3B, BRD2, MAF, ENPP2, SEMA3C, EMP2, CYP7A1, BOC, SIK1, SLC7A10, MCCC2, EVL, ANXA5, UBE2Q1, DSP, ADAMTS18, NFIL3, RPL26, RAPGEF4, GK, F8, CTNNA3, BMP4, ABCC9, NFE2L2, SSBP2, PRDX2, SEMA3D, ARSK, IGF1, DERL1, DBI, TOMM5, KARS1, TP63, TNFRSF12A, RNF180, PTGFR, ABCA6, S100B, FMNL2, KCTD8, WFDC1, CXCL12, COL6A2, SNAPC1, RIC8A, GPX7, RPL38, ECE2, MIEN1, RPL35A, ITGA9, SLC25A36, CANX, NTRK3, UBASH3B, RPL11, RPS25, CCDC47, DDX5, TBX3, RPL22, MAGED1, BEX3, PSMG4, SOX8, OGT, KIF2C, XPO1, RNASE4, UCHL1, ADM, GOLGB1, GYPC, CYBRD1, AXIN2, INKA2, PDE1C, SLC16A1, PRKG1, NR4A2, PPP1R14A, UBE2V1, PEG10, PIK3R1, RTN4, GIMAP1, YWHAQ, CDK2AP2, TIMP3, NCOA1, THBS1, PMEPA1, ANAPC11, COL8A2, DDHD2, RPL13, THBD, KLF2, CCL5, CREBRF, NRP2, LPL, CSF2RB, LMO2, FAT4, HCAR2, COX7C, AKR1B1, CCN1, HSPE1, SMIM10L1, TVP23B, PPP1R14B, GLRX5, NDUFB1, COMMD1, PRPF39, CSNK2B, TOP1, RPS5, RPS17, COL24A1, CYYR1, ACOX1, EIF4EBP2, F13A1, RIN2, VCAN, MFAP5, BAG3, TEAD1, SUN2, UBC, PDIA6, PNRC2, CAPNS1, RBM4, NUCB2, NREP, CCDC136, MBOAT2, DAP, MRPL20, JMJD1C, LRRC17, FKBP9, TWIST1, CNP, ANGPTL2, ZSWIM5, MAGOH, SDC1, ADCYAP1R1, THSD4, ETV3, ZNF704, TUBA1B, PKDCC, STT3B, TAGAP, HMGN1, COL15A1, IQGAP2, FBN1, ITM2A, CTNNAL1, MRPL32, SSB, INPP5D, CNBP, GPD1, CELF2, SLC49A3, ADAM22, CPZ, TIE1, OST4, CD82, COPS9, RELN, EIF2S2, MTUS1, RPL23, RAB1A, CNTLN, DDB1, BMP1, SH3PXD2B, OCIAD1, EGFL8, HDGF, PLEKHA4, THBS4, COL6A3, SHANK3, CR1, ACP5, DDAH1, MTCL3, BMPER, ECHS1, S100A2, PHACTR2, GK5, PLK2, ARRDC3, CTSC, MGST1, TM9SF3, TCF4, BIRC5, JUND, KLF6, FOLR1, FAT3, PPIA, ENG, SERPING1, CHODL, RER1, TPM2, BTG2, ANAPC16, CAVIN3, ACAT2, RPS13, LMNA, FLT1, RAC1, HEXA, MTCH1, RPL24, KLF4, SDF2L1, COX17, HSPA8, RNF2, CLTC, GAS6, PER1, AIF1, CTSF, BOLA1, MATN2, MAPRE1, FILIP1, ROBO1, SELENOP, DOCK10, ABCC5, AFAP1L2, MAP4, FRMD3, PTGER4, SUMO2, CPXM1, YBX1, FAM204A, ANKRD50, MTA2, EIF2S3, MME, DYNLRB1, RGCC, SORBS2, SMAP2, SRSF7, AKR1A1, RPS11, TGFBI, GRIA4, RCN3, TNFRSF21, FAM13A, EDN3, LOXL2, ADAMTS2, ID3, TUBB6, DNMT3A, EIF3F, COL14A1, HS6ST1, AIMP1, CAPZB, HSPG2, PSMB7, ALCAM, TMSB4X, GLO1, DHCR24, HSPD1, SNRPE, HNRNPA3, ST13, OAF, RPN1, HUNK, PHYH, PDE5A, SVEP1, HYOU1, ANXA6, POSTN, PXDN, MRPL57, RPS29, MARCKSL1, P4HB, CRB1, QSOX1, CACYBP, CLEC2D, DNAJC3, HSP90AA1, SELENOW, DMD, SAT1, VDAC3, RFLNB, ITM2B, ATXN10, BTF3, DYNLT1, SIAE, UNC5D, MSRB3, PTPRF, RPL27, VCL, HNRNPD, GLUL, C1R, TMOD3, ANGPTL1, NME2, CPA6, FKBP14, CD44, SARNP, ISG15, GGTA1, COL27A1, PSMG2, ZFYVE21, CAVIN1, CLIC4, CRYBG3, PDGFD, TNXB, MAN1A1, IQGAP1, CTSD, NPM3, ABRACL, ASB1, MAFB, LGMN, MEX3B, TRPS1, DBN1, HBB, RPL30, RAB11FIP2, AGRN, HMGCS1, RETN, PLSCR4, HBEGF, DNAJA1, DAB2, PTGIS, LMO4, RPL31, PGD, NFATC2, KLHL15, TXNIP, CCDC186, SCRG1, SCAND1, SLC7A1, CYP51A1, SLC44A1, RASSF2, RAPH1, TRIB1, RCAN2, GADD45B, F2R, SRI, CFLAR, LTBP2, CBX1, TLE5, FAM149A, BASP1, ARHGAP25, ABI3BP, TPI1, CDH13, GRN, PEAK1, PDCD5, TSC22D3, U2AF1, CALM3, PLCL1, COBLL1, PPP1R12A, UGT8, CD69, PCOLCE2, FSCN1, COX6C, FAM174B, PODN, ATP5MC1, SMARCC1, DCHS1, CD3D, RPL18A, LAMP2, SRPX, HAPLN1, LITAF, PTPN13, ANP32A, GRK3, EIF3K, ARID5B, GAA, STEAP1, SLC2A3, ARRB2, CAP2, TPT1, ITSN1, CAV2, HSPA5, COX6B1, LHFPL3, EMCN, SERTAD1, DTNA, SOX11, NUCLEOLIN, UBA52, NDUFA13, SNX18, ORMDL3, EIF3D, TENT5C, ABCF1, FLNC, FIBIN, ADCY2, KLF3, GUCY1B1, SFXN5, TOB1, DTD1, SMARCE1, HNRNPAB, FUCA2, DGCR6L, KIAA0408, DCN, NOL7, CHMP4B, PLEKHG1, STAB1, RPS20, RPS27A, PLK3, FGF2, MYADM, RPL39, MSMB, LMAN1, SOBP, EIF3G, NENF, FUS, LAMTOR1, TAGLN, UBL5, SERINC1, ATP2A2, BRK1, PDGFRB, RPS3A, BGN, MGST3, AURKA, MALL, ERH, NPNT, GPX1, MIMS2, RASL12, SPARC, RFLNA, NFKBIZ, EGR1, CAP1, LAMA2, COL18A1, PKM, CST3, PCDH11X, HMGB3, LTBP4, EPS8, TTYH1, GDI2, TBCA, LRIG1, SNRPB2, IK, KNOP1, IER5, S100A11, NFASC, ATP5ME, PSMB6, AHRR, RASL11A, RPS6, PLP2, PSMB4, SLBP, NCOA7, INPP4B, BCAM, ENPEP, REEP3, BRI3, LAMTOR5, PDE4B, LHFPL2, MPZ, FXYD6, ANGPT1, DDOST, ARL4A, PERP, DDT, PRDX1, JUNB, CSF2RA, HMGN3, NDFIP2, FXYD7, ATP5MG, MS4A7, COXFA4, ASNS, NKD1, FAP, TMPRSS5, LGALS1, ALDOA, SNF8, PON2, ITPRID2, SERPINH1, DYNLT3, HSP90AB1, RCBTB2, SEMA3A, DDX3X, BICC1, ARPC1A, RANBP1, ACAN, RRBP1, DDIT4, CDC42EP3, CALD1, ISCU, PSMD11, RASSF1, POGZ, MYCBP, POLR2A, LRP11, ATP5MC3, RGS1, COL4A2, SPOCK2, LRIG3, FBXL17, CLEC3B, CPD, SLC38A10, ATRAID, OSM, TIPARP, PCDH7, SNCB, NDUFB2, IFI6, ECM2, GHR, GAS2L3, RASSF8, TMTC2, NFKBIA, NAA20, RPSA, CISD3, HERC4, NCMAP, COL5A1, SNX6, HMCN1, SMIM7, SCAMP2, NECAP2, HSPA12A, POLR2L, PPP2R5A, ANXA8, ATP6V1G1, CCDC88A, ARL8B, LXN, SLC7A2, PALD1, GJA5, CD86, CSRP2, EEF1A1, UBE2L3, NSA2, KMT2E, VKORC1, GINM1, GDF10, S100A8, EEF1G, PDCD4, SLIT2, EGLN1, GUCY1A1, SIRT2, IGF2, COX5B, PPARGC1A, INSIG1, LSM14B, ZBED1, MEST, ARF3, H2AZ1, TMED4, SLC16A7, NR3C1, BTG1, DNAJB1, MXRA8, ACTG1, COL19A1, DSC3, SH3GL1, CDC42, ADGRL4, FAM167B, IDH2, ALYREF, PRELP, ERCC6L2, SPR, ADAP2, DESI2, CKB, MANF, RPL15, LMCD1, TIFA, ASAH1, HNRNPDL, PRUNE2, IL33, ITGB5, OMD, PLAUR, EVI2A, TRIM29, FXR1, ADGRF5, CD68, B2M, RPS23, SPTBN1, FYN, ARMC10, CNTN4, ACTA2, ANXA1, EMP1, PTGS2, DKK3, CDH2, PFDN1, TRPM1, RPL23A, TOMM7, DNMT1, ROBO2, SEC61G, DHX9, AJAP1, SFPQ, FAU, RAB8B, RPS10, TTLL12, JUN, CD53, GAS7, BCAS2, C1QB, SVBP, ZNF608, SCD, TXNDC16, SCUBE1, IER2, TPM1, DUSP2, ITGA6, ANXA2, PVRIG, CHORDC1, DUSP10, NOVA1, PHACTR1, NIBAN1, CHST2, ADAMTS15, LSM5, OTUD1, ARID5A, RASL11B, BACE2, TMED3, DENND4A, ZIC1, EMC6, COLEC12, ITPR2, MYOM1, PTPRS, TNFRSF11A, RPS21, GMFG, SMAD7, NCF4, PDK4, HADH, LRP12, ZNF536, SLC30A5, SAMD5, PSAT1, KDELR2, FNDC1, CUEDC2, IRS2, ATP5PD, MICOS10, GFPT1, ADAMTSL3, BOLA2B, ACER3, PLPP3, JADE1, PLD3, NDUFB9, PLEKHA2, TMBIM1, SOX4, EIF4G2, DRP2, EEF2, ID1, TPM4, SSRP1, TSPO, GLT8D2, CYSLTR2, KRTCAP2, ZMIZ1, LSM6, SH3BP5, PLEKHA5, PLP1, TGFB2, GAS1, FMO1, PTTG1, HSPB1, TIMM8B, FJX1, PDIA3, HNRNPM, MBP, GFRA2, GLI2, NMRAL1, SNRPG, IRS1, SYNE2, RHOB, CALR, MMP14, RBP7, MEOX1, MRAS, SCAF11, PFN2, HIGD2A, P3H1, ADD3, HOMER1, RNF187, CNDP2, FARP1, DENR, SLC9A7, PCDH18, MAGI2, PRTFDC1, S100A9, EGLN3, CAGE1, GFAP, ADI1, A4GALT, COX7A2, SLC35F5, CFL1, SPON1, PTTG1IP, GADD45G, GATM, PDGFRL, RPS15, ADAMTS9, SECISBP2L, CX3CR1, NBEAL1, PRDX4, ANTXR2, NAALADL2, GREM1, ATP5F1B, VASH1, SRSF10, RPL35, CD34, SSBP1, TOMM22, APIP, ERAP2, KDR, IGFBP5, KHDRBS1, TPBG, ARL6IP5, IFI30, P4HA1, FOSL2, SIPA1L1, PTDSS1, PTMA, SLC41A2, MED1, NDUFA11, EGFLAM, ATP8B1, RGMB, ADAM12, SLC29A1, EFEMP1, KRT15, COPZ2, ANTXR1, PLPP1, CXCL2, FAM3C, EMD, RNF122, TUBA1A, LIMA1, RPL13A, TANGO2, CRYAB, SNX3, RCN2, FAM43A, NCAM1, CFD, ITIH4, ACTN4, FMOD, RAN, TAX1BP3, THBS2, RPS16, MDK, IGFBP2, CXCR2, C1GALT1, MID1, JAM2, SRP19, COL5A2, NKAIN2, CHRDL1, SETX, STIP1, BIN2, LTBP1, TNFSF10, SMAD1, CCNL1, RPS7, THRAP3, LRP1, PAPSS1, RHOH, WTAP, MATN4, PPID, CACNA1A, CAV1, GALNT17, PROS1, KRT5, PKIA, CDC34, COL16A1, SF3B5, CFDP1, PELI2, TIMP1, PSMC5, ATP5MF, TSPAN15, DSPP, RNF130, MRPL28, SDHC, ABL2, IFNGR2, PTMS, CDH11, ODC1, NDUFA6, COL21A1, AHNAK, NDUFA2, PRX, MAN2A1, COL4A1, RAB7B, MIA3, BHLHE40, TTC14, XG, EGR2, CNTN1, PDZD2, NCS1, TNC, FBN3, ZFP36L1, KPNB1, DDRGK1, HECW2, HLF, SFRP1, SOCS3, TREM1, GPC2, PTGR1, RPL5, RPL27A, SSR2, STAG2, ANKRD16, NUCKS1, PSMA7, SPARCL1, CALCRL, ATP5F1A, VPS36, CLK1, AR, NDNF, SNX5, RPS3, EGFL6, FCGRT, ALS2CL, PLEKHB1, LSMEM1, SRSF3, HIBADH, JPH2, CIC, APOD, WDR1, TMED10, SEC61B, NPM1, FDPS, SAMD14, SLC38A2, CACNA1G, CD300A, ZNHIT6, IL13RA1, RESF1, EGFL7, SERPINB1, RPL29, KIF13A, LIMS2, ZEB2, NR2F2, KDELR3, GNAI2, FBLN1, LAMTOR4, CDO1, AEBP1, GASK1B, APOA1, APP, DUSP1, ARHGAP10, MCF2L, PTGDS, RASGRF2, SERPINF1, HSPH1, CALM1, GPCPD1, LGALS3, RPL21, MGP, CDH6, RGS17, COL1A2, SLC25A6, IFFO2, CTSK, ANO2, ICOSLG, NT5E, ATP6V1F, ZNF385D, LTBP3, MYH10, GPRIN3, OSR2, ENAH, CHCHD7, RPL8, IFI44L, MMP9, RPL4, GNB4, RTN3, IRX1, TMED2, ADGRA2, ASPH, JPT1, EEA1, TPM3, THBS3, TMSB10, POLR2E, ARRB1, COL13A1, CALM2, GLB1, ERICH2, GJA1, PTEN, ELOVL7, PCP4, MIB1, CASC3, PCYOX1, SPP1, CYP20A1, PTPRD, MYO1E, SPTY2D1, SNRPF, MPZL1, GCNT1, PBX2, COL5A3, DNAJC8, KMO, ATP8A1, DST, ID4, ERO1B, BCKDHB, TMED9, CD74, FBN2, DNAJB4, RAB13, SLC9A4, RPS19, MAT2B, CFH, MCL1, TOB2, CREB5, AP2M1, SUCLG1, RNPS1, ADM5, LDHA, SMIM3, RRAS, RPL36AL, MMP23B, ATP2B4, CREB3L1, MDFI, FGFR2, ALKAL2, ADAMTS6, ENO1, NCKAP5, ELOVL6, NID1, ACP1, SNU13, BCL2L11, LAMB1, LRP6, SEC24D, CRLF1, NOTCH3, CREM, GULP1, RPL32, SPINT2, SF3A3, OLFML2A, MS4A4A, PLAGL1, ALDH7A1, POU3F1, PAK1, ALDH18A1, GPR153, MEF2C, MLIP, BORCS7, SIGLEC14, CEP85, COL12A1, ZNF277, SVIL, GNG5, CCN2, CCDC93, GSTA4, MCAM, PDHB, TAFA1, ZFP36L2, SEM1, FOS, TFPI2, PRXL2B, ANK3, UGCG, MRI1, YWHAZ, KIF2A, CRMP1, EEF1B2, NFE2L3, LDHB, CKAP4, SMOC2, MARCKS, NDUFB3, PPIC, CD9, MYH11, CCL8, CPT1A, P4HA2, SDCBP, IL1R1, GAPDH, TMEM33, RCN1, ATXN7L3B, ZBTB20, CCDC117, GLS, MED29, CERCAM, SRSF5, CD47, EPM2A, CHL1, PTGES3, PAG1, SFRP2, PRSS12, MOXD1, ZBTB16, TM9SF2, AP2S1, PA2G4, FAM111A, ADPRH, CCBE1, ATP5F1D, SLC18A1, TIMM13, SAMM50, ZFP36, SGK1, PSMC3, NRP1, ANXA11, LAMC1, RPS18, NPC2, PECAM1, PDLIM2, SLC2A1, DES, RPLP1, HTATSF1, CCDC152, RALGPS2, AVPR1A, MMP2, UNC13C, HERPUD1, FGFBP3, UGGT2, RAD23B, RPL28, RPL7A, CADM4, POLR2G, PALM2AKAP2, HSPB2, SET, ZFAND5, OLFML2B, FCN1, EDIL3, ATP5MC2, SRPRA, PPARG, OGN, HOPX, VGLL3, NPAS3, TCF12, ZC3H10, FNDC3B, NME1, PCSK9, POLE4, NUCB1, ID2, HSPA1L, RPL10, EEF1D, PRXL2A, NASP, PTPRB, ATP5PB, UBB, PLXDC2, AQP1, ITGA7, RBM8A, HDAC5, RPL37A, SLC40A1, NAP1L1, DBNDD2, S100A10, RPS27, EFNA5, GALM, HOXC8, ATF4, PIEZO2, RFC3, SCN7A, PHLDA2, IFITM1, IVNS1ABP, LIMCH1, KCP, GPX8, HOMER3, PTPN11, SUMO3, ANGPT2, H2BC5, HMGN2, ZFP91, RPS15A, PRAM1, HSP90B1, GPD1L, ATP5MK, CD81, DHFR, PET100, MFSD6, RCAN3, CCND1, YWHAB, IGF2BP2, SFRP4, FGF10, SERBP1, TM4SF1, PCDH9, FGF7, RGS2, LDLR, TNS1, IDH1, GPM6B, TYK2, LMNTD1, ENC1, CNKSR3, DYNLL1, SELENOS, CD59, RGMA, DLG1, SMDT1, PPP1R15A, PPFIBP1, RPLP2, STMN2, ILF2, CACNA2D1, FABP4, TRIM68, NEDD8, TMEM132C, NES, EIF3E, CDH8, NKAIN3, JAG1, EPS15, TRPM7, DPT, CYP2R1, ZNF503, ARL4C, PCBD2, SEC16B, EMX2, PSD3, RENBP, C1QTNF1, TXNDC5, CXCL13, MCF2L2, PTN, FOLR2, CRISPLD1, ANP32B, THY1, AMIGO2, UFC1, GJC1, PLOD1, SF3B1, TRAPPC5, SMARCA5, PTK7, CPED1, LOXL1, ODF2, HNRNPA2B1, ASPN, PAK1IP1, NDFIP1, COQ10B, ERAP1, CLEC14A, GALNT7, VDAC2, CRABP1, ZFHX4, NAP1L4, COTL1, GADD45A, TSPAN7, MFAP4, ERLEC1, PDIA4, VAMP8, DUT, RPL3, DLC1, SBF2, SYBU, LRRC15, ATF3, JDP2, RBM3, TINAGL1, PTPN18, P3H3, HSPA4L, SMIM11, ATP2B1, AIG1, RPL14, BANF1, PGM5, RNF125, SNRPD1, PSMA4, TBC1D1, GLI3, ADAMTS5, CNMD, RPS9, RPL34, PGRMC2, NELL2, ARL11, COPS3, CTHRC1, MRC2, EHD4, ERBB4, TXN, UBE2E3, SDC2, DTNBP1, TALDO1, SKIC8, LHFPL6, STOM, FBLIM1, NID2, HNRNPA0, ARHGAP31, MYO9B, CD63, PRSS23, KIF1A, TPPP3, POU2AF1, TPST1, AGTR1, DPP4, PPP2R5C, SAMD4A, SPG21, TTLL7, HNRNPH1, PRICKLE4, CD151, RPL6, METRNL, ARHGAP28, STMN1, PSMA2, UTRN, PMAIP1, CRIM1

Column: 12915_2025_2390_MOESM9_ESM.xlsx-Sheet1-Unnamed_5; 12915_2025_2390_MOESM9_ESM.xlsx-Sheet2-Unnamed_5; 12915_2025_2390_MOESM9_ESM.xlsx-Sheet3-Unnamed_5; 12915_2025_2390_MOESM9_ESM.xlsx-Sheet4-Unnamed_5; 12915_2025_2390_MOESM9_ESM.xlsx-Sheet5-Unnamed_5
Genes (5): QPCT, DYM, DCX, CALCA, MSC
